Paper: PMC12243595
Source: Rummagene, which extracts columns of genes from supplementary tables. Genes are given as human symbols even where the study used another organism, and not in the table's order.

Column: bmjopen-15-7-s005.pdf-65-Unnamed_3
Genes (5): RAPGEF5, OTOR, FBF1, NAAA, SGSM3
